Paper: PMC5752481
Gene lists read by software from the paper's tables and supplementary files (Rummagene). Names were converted to human gene symbols, whatever the organism studied; row order is not kept.

Column: oncotarget-08-108786.nxml--Gene_Name
Caption: we used DNA microarrays to examine the gene expression program in response to hypoxia (**1**)  List of hypoxic signature (HYPOMEL) genesANGPTL4BNIP3*NDRG1AK4ANKRD37PPFIA4SLC2A1*TMEM45AADMPFKFB4FAM162ASLC16A3FAM115CRIMKLAENO2VEGFA*DDIT4HILPDAPGK1GBE1SPAG4ALDOCCCL28C4orf47WDR54SLC2A3*IER3IP1COBLL1SDCBPC5orf51PLSCR1EPRSTAF9BUBLCP1DDX21
Genes (31): ADM AK4 ALDOC ANGPTL4 ANKRD37 CCL28 CFAP96 COBLL1 DDIT4 DDX21 ENO2 EPRS1 FAM162A GBE1 HILPDA IER3IP1 NDRG1 PFKFB4 PGK1 PLSCR1 PPFIA4 RIMKLA RIMOC1 SDCBP SLC16A3 SPAG4 TAF9B TCAF2 TMEM45A UBLCP1 WDR54
